Paper: PMC10095159
Source: Rummagene, which extracts columns of genes from supplementary tables. Genes are given as human symbols even where the study used another organism, and not in the table's order.

Column: Data_Sheet_1.xlsx-Table_S1-Unnamed_11
Caption: diabetes, Crohn's disease, ulcerative colitis, fracture, rheumatoid arthritis, and Alzheimer's dementia are presented in **Supplementary Table 7**  The International Classification of Diseases (ICD) codes for included clinical diseases  Click here for additional data file
Genes (5): AMDHD1, CYP24A1, CYP2R1, GC, SEC23A

Column: Data_Sheet_1.xlsx-Table_S1-Unnamed_13
Genes (55): DNAH11, ABO, MED23, RER1, ADH1A, TM6SF2, PDILT, LDLR, PEAK1, KLK10, FDPS, GATA4, CETP, PLEKHA7, CYP2R1, CADM2, GCKR, TFDP2, TDRD15, DOCK7, NRIP1, NPAS2, LIPC, COG5, CELSR2, PLA2G3, MRPL3, FLG, DSG1, NPHS1, ZPR1, APOC1, STAP2, MAT1A, DOK7, TNFAIP8, SEC23A, FBXL19, ZNF808, PADI1, FOXO6, SCUBE1, GC, TMEM151A, HAL, SLCO1B1, EBF2, UGT1A4, SULT2A1, RHOA, ARNT, UGT2B7, CPS1, SERPINB11, HSD17B11
